Paper: PMC7827916
Gene lists read by software from the paper's tables and supplementary files (Rummagene). Names were converted to human gene symbols, whatever the organism studied; row order is not kept.

Column: PRP2-9-e00715-s015.docx-0-GeneName
Caption: The former included metabolic genes, transcription‐related genes, protein synthesis genes, and modification genes Table **S3**  Table S3  Click here for additional data file
Genes (73): PTER, GBE1, BRIX1, YWHAB, ECHS1, SRSF3, ASNS, GTF2F2, ACTB, YWHAZ, SRSF7, ATP1B1, RCN2, ZNF596, CCND1, DDX39A, APOA2, SLC12A7, RNF41, ID1, IDS, SLC2A4RG, CDCA7, PEX1, TPM3, GOLM1, USP24, MCM2, MYO3B, HMGN1, HNRNPU, ALKBH5, HNRNPD, HMGB1, CALR, H2BC11, BAZ1A, HNRNPM, UGGT2, H2AX, MCM3, VTN, ACSL6, MGAT4B, ABCB1, H2AC18, HDAC2, RBM5, KIF4A, H4C13, SH2D4A, MRPS35, PANK3, EZH2, PTP4A1, TPM2, H2AZ1, SEC61B, RPN1, ODC1, ANXA3, SRRT, PTPN2, KNTC1, PDIA6, CTNNAL1, H4C3, SOCS2, ANXA5, NGLY1, NAP1L1, FBXL2, RUVBL1

Column: PRP2-9-e00715-s014.docx-0-GeneName
Caption: Downregulated genes mainly included metabolic genes, transcription‐related genes, cytokine genes, and receptor genes Table **S2**  Table S2  Click here for additional data file
Genes (63): TFF1, SH3PXD2A, ACAT1, RAB1A, DDIT4, PIR, TXNIP, AKR1B1, ACYP1, PCNA, RORA, EFNA1, MTIF2, CKB, ANGPTL5, MYO10, HPRT1, ALDH3A1, IGFBP6, INSIG1, PLS3, NET1, ARV1, VDR, CDKN1C, GLT8D1, CX3CL1, SQOR, PCK2, ERRFI1, FOS, HOXB7, ID2, CCNG2, ZDHHC11, GUSB, CADPS, PSMC6, LIMS1, LGALS1, TGFBI, BNIP3L, SLPI, EIF1AY, ONECUT2, HOXB5, RNASE4, AKR1C1, ADD3, LSM8, FOXN3, CRIP1, RAMP1, TTLL2, AKR1C3, PPARG, BAHCC1, CFD, TRIM2, CANX, AGR2, C1GALT1C1, TAF10

Column: PRP2-9-e00715-s017.xlsx-Sheet1-A_23_P170713; PRP2-9-e00715-s013.docx-0-GeneName
Caption: analyzed for functional and pathway enrichment using the DAVID bioinformatics database in https://david.ncifcrf.gov/ (Tables **[Link]**)  Table S5  Click here for additional data file
Genes (36): CLDN11, H2BC12, HOXB2, REG4, ACTB, H2BC11, CD33, H2AC18, MT1X, PKIB, MT1E, GATA6, VTN, H2AC7, INF2, MT2A, CCND1, H1-2, H2AX, SF1, DAB2, MT1B, MT1G, CTSE, SYNE1, PLEC, APOA2, PCYT2, KRT8, ACTN4, PDE2A, TPM2, MGST1, TNFRSF12A, TNS4, DECR1

Column: PRP2-9-e00715-s017.xlsx-Sheet1-PCNA
Caption: analyzed for functional and pathway enrichment using the DAVID bioinformatics database in https://david.ncifcrf.gov/ (Tables **[Link]**)  Table S5  Click here for additional data file
Genes (62): GLT8D1, ALDH3A1, CKB, CX3CL1, ONECUT2, AKR1B1, RAMP1, AGR2, PSMC6, HOXB5, CDKN1C, PIR, TXNIP, SH3PXD2A, EIF1AY, PPARG, ACYP1, CCNG2, DDIT4, ACAT1, HPRT1, NET1, ADD3, LGALS1, AKR1C3, ZDHHC11, TGFBI, LSM8, ERRFI1, SQOR, ANGPTL5, TTLL2, EFNA1, BNIP3L, CRIP1, ID2, RORA, FOXN3, TFF1, ARV1, VDR, CANX, SLPI, BAHCC1, C1GALT1C1, GUSB, CADPS, AKR1C1, IGFBP6, LIMS1, PCK2, RAB1A, RNASE4, MYO10, CFD, MTIF2, INSIG1, FOS, TRIM2, PLS3, TAF10, HOXB7

Column: PRP2-9-e00715-s017.xlsx-Sheet1-HMGN1
Caption: analyzed for functional and pathway enrichment using the DAVID bioinformatics database in https://david.ncifcrf.gov/ (Tables **[Link]**)  Table S5  Click here for additional data file
Genes (35): SEC61B, USP24, APOA2, HNRNPM, GOLM1, ODC1, PANK3, ACSL6, KIF4A, PTER, RNF41, HNRNPD, SRRT, FBXL2, GBE1, PEX1, MGAT4B, ASNS, YWHAB, MCM2, MRPS35, MCM3, ZNF596, NGLY1, HNRNPU, ECHS1, PDIA6, BAZ1A, BRIX1, IDS, PTPN2, ABCB1, UGGT2, ALKBH5, HMGB1

Column: PRP2-9-e00715-s016.docx-0-GeneName
Caption: latter included metabolic genes, DNA synthesis and repair genes, and signal transduction‐related genes Table **S4**  Table S4  Click here for additional data file
Genes (23): CTSG, SMYD3, DNASE1L1, SQOR, RGCC, RRAS, LCE1D, WHRN, ZDHHC3, COL9A3, FOXN3, TFF1, HIPK2, INSL3, AKR1B10, ANXA1, STAU2, FOSL2, SURF6, ANGPTL5, DCN, AKR1B1, PLA2G15
